Gene lists read by software from the paper's tables and supplementary files (Rummagene). Names were converted to human gene symbols, whatever the organism studied; row order is not kept.

Genes (914): AADACL3 ABCB4 ABHD5 ABR ACADM ACBD5 ACKR3 ACOXL ACP6 ACSF3 ACTL7B ACTRT2 ACVR2A ADAM19 ADAP1 ADAR ADGB ADGRA3 ADGRB3 ADGRE3 ADGRV1 ADTRP AEN AFF3 AGL AGPAT4 AIFM2 AKAP11 AKAP7 AKIRIN1 ALCAM ALDH1A2 ALG10B ALPL AMER3 AMMECR1 AMPH AMZ1 AMZ2 ANK3 ANKFN1 ANKRD33B ANO4 ANXA1 AOAH AP3B1 AP3M2 APBB1IP APOF APP APTX ARAP2 ARFGEF2 ARG1 ARHGAP12 ARHGAP22 ARHGAP24 ARHGAP25 ARHGAP26 ARHGAP9 ARHGEF26 ARHGEF4 ARHGEF7 ARID5B ARL4C ARRB2 ARSJ ASAH1 ASMTL ASPRV1 ASTE1 ATF7IP2 ATP1B2 ATP2B2 ATP6V0A2 ATP6V1E1 ATP9B ATR ATXN7L1 B3GNT7 B4GALT6 BACH1 BAG3 BASP1 BBX BCAS1 BCL11B BCL2 BCL6 BCO2 BIRC6 BLK BPTF BRD7 BRF1 BTBD3 BTD BTG1 BTLA BUB3 C10orf67 C12orf43 C12orf56 C12orf75 C16orf78 C18orf63 C1orf141 C5AR2 C9orf72 CA4 CACNA1E CACNA2D1 CACNB4 CADPS2 CALCRL CAPZA2 CARD11 CARD16 CARS2 CASP8 CASR CBFA2T3 CBLB CCDC102B CCDC71L CCL17 CCN2 CCND2 CCND3 CCNE1 CCNY CCR4 CCR6 CCSER2 CD22 CD226 CD247 CD36 CD38 CD4 CD40LG CD47 CD48 CD5 CD6 CD79B CD82 CD83 CD86 CD8A CD8B CD96 CDC14A CDC40 CDC42SE2 CDCA7L CDK14 CDK6 CDK8 CDKAL1 CDKL1 CDKN2B CDYL2 CEACAM8 CELF2 CEMIP2 CENPC CENPM CEP170 CEP63 CEP78 CFAP299 CFAP92 CGGBP1 CHD7 CHST10 CHST11 CHST2 CHSY1 CIITA CLCN1 CLCN7 CLDN23 CLDND1 CLEC4E CLIC4 CLMB CLMP CLSTN1 CMC1 CMIP CMTM6 CNOT2 CNTNAP2 COL15A1 COL25A1 COL6A5 COMMD4 COP1 COQ2 CPED1 CPNE2 CRACDL CRADD CREB1 CREBBP CRTAM CRTC3 CRYGS CSF2RB CSGALNACT1 CSGALNACT2 CSNK1G3 CTDP1 CTHRC1 CTLA4 CTSC CTSS CUBN CUL3 CWC15 CXCL17 CXCR1 CXCR4 CYBC1 CYLD CYP4F3 CYRIA CYRIB CYSLTR2 DAAM1 DACH1 DAO DAZAP2 DDX46 DENND3 DENND5B DHRS9 DHTKD1 DIAPH1 DIAPH2 DIPK2A DMTF1 DMXL1 DNAH17 DNAJB12 DNM2 DNMBP DOCK10 DPF3 DRC1 DRC11L DRC8 DRGX DST DTNB DTX1 DYNC1LI1 E2F7 EBF1 EGR1 EGR3 EHD1 EML6 ENOX1 ENPEP ENPP6 EP400 EPAS1 EPHB3 EQTN ERAP1 ERC1 ESYT2 ETV1 EXD1 EXOG EZH2 FAM107B FAM111B FAM120B FAM193A FAM241A FANCA FASLG FBLN2 FBP1 FBRSL1 FBXO11 FBXW11 FCER2 FCHSD2 FCRL1 FCRL6 FERD3L FERRY3 FFAR2 FGD3 FGR FHIT FIG4 FLT4 FMR1NB FOSL2 FOXD1 FOXN3 FPR2 FRA10AC1 FRMD6 FSBP FSD1L FTH1 FXYD4 FYB1 FYCO1 FYN GABRB1 GALNT10 GALNT7 GALNTL5 GALNTL6 GAS2L3 GAS7 GATA3 GATB GBE1 GCNT1 GCNT2 GCNT4 GCNT7 GDF10 GDI2 GFI1 GGA2 GHITM GINS3 GLB1 GLT1D1 GM2A GML GMPR GMPS GNAT3 GNB4 GNG4 GNG7 GNLY GPBP1 GPCPD1 GPM6A GPR142 GPR150 GPR39 GPR55 GPR88 GRAMD1A GRAMD2B GRIN2B GRIP2 GRM7 GSK3B GXYLT1 GYPA GYPC GZMA H2AZ1 HAAO HACE1 HBS1L HDAC9 HECTD1 HELZ HERPUD2 HHEX HIP1R HIPK2 HIVEP3 HMCES HPGDS HPSE HPSE2 HRH2 HSPA8 HSPA9 HTR3A ICOS IDO2 IFI16 IFNGR1 IFNL1 IFRD1 IGLL5 IL10RA IL12B IL16 IL2RA IL2RB IL36A IL6ST IL7R INPP4A INPP4B INPP5D INTS10 IPCEF1 IPO5 IPPK IQSEC1 IRF4 ISCU ITFG1 ITGA1 ITPR1 ITPRID1 ITPRID2 JAK1 JAML JARID2 JAZF1 KANSL1 KATNBL1 KBTBD7 KBTBD8 KCNA6 KCTD15 KCTD16 KCTD3 KDM7A KIAA0040 KIF21A KIF2A KLF12 KLF3 KLF6 KLHL14 KLRD1 KLRK1 KMT2C KMT2E KPNA7 KRTAP12-3 KRTAP19-8 L3MBTL4 LACTB2 LAG3 LAMA2 LAMP5 LAPTM5 LARP1 LCLAT1 LCP2 LCT LDLRAD4 LGMN LHPP LIMK1 LMBR1 LMNTD1 LMO4 LMTK1 LPCAT1 LPP LRFN5 LRIG1 LRP1B LRRC32 LRRC39 LRRK2 LSAMP LTF LY9 LYN LYPD8 LYZ MAB21L3 MAD1L1 MAFA MAGOHB MAMDC2 MAML2 MAN1A1 MAP2 MAPK1 MAPKAP1 MARCHF1 MAT2B MATK MBTPS1 MCM8 MCM9 MCTP1 MCTP2 MDM4 MEAF6 MED7 MEF2C METTL13 METTL6 MEX3C MFSD11 MGAM MKI67 MLEC MLLT10 MLLT3 MMP9 MMRN1 MOB3B MRPS25 MS4A1 MSH3 MSH6 MSRA MSRB3 MTA3 MTAP MTG1 MTHFD1L MTMR12 MTSS1 MUCL1 MVB12B MVD MYO1B MYOM2 NACC2 NAIF1 NAP1L1 NAT10 NCK1 NCK2 NCOA3 NDUFB2 NDUFV2 NEB NECAB2 NECTIN3 NEK7 NELL2 NFATC3 NFKB1 NGLY1 NIPAL2 NKTR NLRP3 NMUR1 NPTX2 NRDE2 NRG2 NRGN NSD3 NUP93 NUS1 NXPH2 NXPH4 NYAP2 OAT OGFRL1 OLFM4 OLIG1 OLIG3 OPN3 OR2AG2 OR2T34 OR6N2 OSBPL10 OSBPL8 OSTF1 P2RY1 P2RY14 P2RY8 PACRG PAFAH2 PALLD PARP11 PATJ PAX5 PBLD PCMTD1 PDCD4 PDCD6IP PDE7A PDS5B PDZD8 PDZRN4 PEAK1 PFKFB2 PGAP1 PGLYRP1 PHACTR2 PHOSPHO1 PI3 PIK3AP1 PIK3R5 PIP4K2A PIP5K1B PITPNC1 PJA2 PKD2 PKIA PKIB PKIG PLAGL1 PLAT PLCG2 PLCL1 PLCL2 PLEKHB2 PLEKHF2 PLEKHG1 PLEKHG3 PLOD1 PLXNA4 PLXNC1 PNMA2 POGK POLE4 POM121 POMT1 POP4 POU2AF2 POU6F2 PPARG PPIL4 PPM1B PPP1R13B PPP1R1C PPP1R3A PPP2R5E PPP3CC PRAG1 PRDM1 PRDM14 PRDM16 PRDM4 PRELID2 PRF1 PRKAG1 PRKAG2 PRKCE PRKCH PRKDC PRR18 PRSS2 PRSS3 PSKH2 PSMC1 PSTPIP2 PTGER3 PTPN12 PTPRC PTPRD PTPRK PTPRO PURB QDPR QSOX1 QTMAN R3HCC1L RAB11A RAB12 RAB36 RAD23B RALB RAP1A RARB RASA1 RASA3 RASGEF1B RASGRF2 RB1CC1 RBL1 RBMS1 RBMS3 REDIC1 REEP1 REG3G RESF1 RETNLB RFC3 RFLNA RFTN1 RGS1 RGS3 RHCG RHOU RIC1 RIC8B RIN3 RIOX2 RIPOR1 RMDN1 RMP64 RNASET2 RNF144A RNF150 RNF157 RNF222 RORA RPF1 RPRM RPS6KA2 RSBN1L RTF2 RTTN RUFY1 RUNX1 S100A16 S1PR1 S1PR3 SAMD12 SAMD15 SAMSN1 SARS2 SASH1 SAXO6 SCLT1 SCN1A SCN9A SEC11A SEL1L3 SELP SEMA4D SESN3 SETMAR SFMBT2 SH2D1B SH2D4B SH3BP2 SH3BP5 SH3KBP1 SHLD1 SIDT2 SIN3B SKAP2 SLA2 SLAMF1 SLC12A6 SLC12A8 SLC14A1 SLC16A7 SLC19A1 SLC1A2 SLC1A4 SLC24A4 SLC25A24 SLC25A37 SLC25A52 SLC35D4 SLC35F2 SLC37A3 SLC38A11 SLC38A12 SLC38A2 SLC71A1 SLC9A9 SLF1 SLIT2 SMCHD1 SMIM14 SMKR1 SNAP91 SNCAIP SNED1 SNTB1 SNTB2 SNX11 SNX19 SNX25 SNX29 SNX7 SNX9 SOBP SORBS2 SP100 SPAG16 SPAG17 SPAG9 SPATA13 SPATA17 SPATA31D1 SPATS2L SPEF2 SPIDR SPINK2 SPN SPOCK3 SPON1 SPRY1 SPTBN1 SRD5A1 SRSF12 SSPN ST18 ST3GAL1 ST6GAL1 STAG2 STARD4 STAT4 STIM1 STK17B STK24 STX11 STXBP2 SUCLG2 SUPT3H SYN3 SYNDIG1L SYNE2 TAAR1 TAFA1 TAFA5 TAGAP TANC1 TARBP1 TARP TAS2R40 TBC1D4 TBXAS1 TCF4 TCF7 TEKT5 TFPI TGFBI TGM5 THEMIS TIAM1 TKTL2 TLE3 TLE4 TLR9 TM9SF2 TMEM163 TMEM164 TMEM182 TMEM185B TMEM200A TMIGD1 TMPRSS11B TMPRSS3 TMTC2 TNFRSF10B TNIP3 TRAF1 TRAF3IP3 TRANK1 TRAT1 TRH TRIM33 TRIM39 TRIO TRPM1 TRPV4 TSC22D1 TSHZ1 TSHZ3 TSN TSPAN33 TTC34 TTYH3 TXK UBAC2 UBASH3A UBOX5 UFL1 ULK1 UNC50 UNC5D UQCRFS1 USP25 USP28 USP8 UTP3 VAMP4 VAPA VCAM1 VCAN VDR VENTX VPS16 VPS26C VPS53 VPS54 VRK3 VSIG1 VWA8 WDFY4 WDR17 WDR27 WDR75 YPEL3 ZAP70 ZBTB16 ZBTB20 ZC3H12D ZC3H13 ZCCHC2 ZDHHC14 ZDHHC20 ZFAND2B ZFAT ZFHX4 ZMYND8 ZNF18 ZNF267 ZNF276 ZNF280B ZNF326 ZNF365 ZNF385D ZNF451 ZNF506 ZNF70 ZNF808
Column: elife-94833-supp4.xlsx-Sup_file_4-gene_symbol; elife-94833-supp4.xlsx-Sup_file_4-nearest_tss_symbol

Genes (532): AASDHPPT ABCA1 ABCB4 ABCC1 ACOXL ACTL7B ACTN1 ACTRT2 ACVR2A ACVRL1 ADAM19 ADAMTS20 ADGB ADGRB3 ADGRE3 ADTRP AFF3 AGL AKIRIN1 ALCAM ALDH1A2 ALOX5 AMER3 AMPD3 AMPH AMZ1 AMZ2 ANK3 ANO4 ANXA5 AOAH APBB1IP APC APTX ARAP2 ARAP3 ARG1 ARHGAP22 ARHGAP24 ARHGAP25 ARHGAP26 ARHGAP9 ARHGEF4 ARHGEF7 ARID5B ARL4C ARSJ ASAP2 ASMTL ATOX1 ATP2B2 ATP6V0A2 ATP6V1E2 ATP9B ATR ATXN7L1 B4GALT6 BCKDHA BCL11B BCO2 BLK BLOC1S5 BMF BMP10 BMP6 BMPER BPGM BTBD3 BTG1 C12orf56 C12orf76 C18orf63 C5AR2 C7orf33 C9orf72 CACNA1E CADPS2 CASP8 CASR CAV1 CBFA2T3 CBLB CCDC102B CCDC71L CCDC80 CCL3 CCM2L CCN2 CCND3 CCR4 CCR6 CD22 CD226 CD247 CD300LF CD38 CD4 CD47 CD5 CD79B CD80 CD83 CD86 CD8A CD96 CDC40 CDK14 CDKAL1 CDKL1 CDKN2B CEACAM8 CENPC CEP63 CFAP299 CFAP57 CFAP92 CHCHD3 CHST2 CLCA1 CLCN4 CLDND1 CLEC10A CLIC4 CLMB CLMP CLXN CMC1 CMKLR1 CNIH3 CNTNAP2 COL15A1 COL1A2 COLGALT2 CPED1 CRTAM CRTC3 CSF2RB CSGALNACT1 CSGALNACT2 CTLA4 CTSC CTSD CWC15 CXCL12 CXCR1 CXCR4 CYLD CYP1B1 CYTL1 DACH1 DCHS2 DCLK2 DENND5B DHRS9 DIPK2A DNM2 DOCK10 DOCK4 DOCK9 DRC8 DST DTNB DYNC2H1 E2F7 EBF1 EBF3 ECSCR EGR1 ELOVL1 EP400 ETS1 EXOC6 EXOG FAM107B FAM20A FAM78A FANCA FASLG FCER2 FCHSD2 FCRL1 FCRL6 FEZ2 FGD3 FGR FHAD1 FHIT FIG4 FLNB FLT1 FLT4 FOXD1 FPR2 FPR3 FRMD4A FSD1L FTH1 FYB1 FYN GADD45A GALNT13 GALNTL6 GAS7 GATB GCNT4 GCNT7 GFI1 GHITM GINS3 GML GMPR GNG7 GNLY GPM6A GPR88 GRIN2B GRIP2 GRM7 GSK3B GYPA GYPC GZMA HACE1 HBS1L HDAC9 HDGFL1 HERPUD2 HHEX HSPA8 HTR3A HTRA1 HTT ICOS IDO2 IFNL1 IGLL5 IL10 IL10RA IL16 IL2RA IL2RB IL3 IL36A IL7R INO80C INPP5D IQSEC1 IRF4 JADE2 JAK1 KBTBD8 KCNA6 KCNAB1 KIAA0040 KLF12 KLHL14 KLRD1 KMT2C KRTAP12-3 KRTAP19-8 L3MBTL4 LAMA4 LAMB1 LAMP5 LAPTM4A LAPTM5 LCP2 LCT LGMN LHPP LILRB1 LILRB4 LMBR1 LMO4 LOX LPP LSAMP LSG1 LYPD8 LYZL2 MAGOHB MAN1A1 MAP2 MARCHF1 MATK MCC MCM9 MCTP2 MED7 MEF2C MEX3C MFSD1 MGAM MLLT3 MME MMP19 MMP9 MRPL22 MS4A1 MSH3 MSH6 MTAP MTG1 MTX2 MVD MYLIP MYO1B NAIF1 NASP NCKAP5 NECTIN3 NEK10 NELL2 NFATC2 NFATC3 NFE2L2 NHSL1 NMUR1 NOL4L NOP58 NOS3 NRBF2 NREP NRG2 NTRK3 NUDT7 NUP93 NUS1 NXPH4 OLIG3 OR2AG2 OSBPL5 OSBPL8 OSTF1 P2RY14 P2RY6 P2RY8 PACRG PALM2AKAP2 PAPOLG PARVG PCDH7 PDCD1LG2 PDE10A PDGFB PDZD2 PDZD8 PEAK1 PHACTR2 PIK3AP1 PIK3R5 PIP5K1B PJA2 PKD2 PKIB PKIG PLAT PLPP3 PLXNA4 PLXNC1 PLXND1 POLE4 POMP POU6F2 PPP1R1C PPP1R3A PPP2R5E PRDM1 PRDM16 PRDM4 PRELID2 PRF1 PRKAG1 PRKAG2 PRKCE PRKCH PRKDC PRR18 PRSS2 PSAP PTGER3 PTPN1 PTPRC PTPRD PURB RAB37 RAP1A RARB RASSF10 RB1CC1 RBL1 RBM47 RBMS3 REG3G RELT RESF1 RETNLB RFTN1 RGMB RHBDF2 RHOBTB1 RHOQ RIC8B RIPOR1 RMP64 RNF144A RNF150 RNF157 ROBO4 RPRM RTF2 RUFY1 RUVBL1 S1PR1 SAMD12 SAMSN1 SARS2 SCN9A SCRG1 SEC61A1 SEMA4D SERPINE1 SFMBT2 SFTA2 SH3BP2 SIGLEC1 SIM1 SKAP1 SLC12A6 SLC16A7 SLC1A2 SLC24A4 SLC25A24 SLC29A3 SLC37A3 SLC43A3 SLC71A1 SLC9A9 SLCO2B1 SLF1 SNCAIP SNTB1 SNX19 SNX7 SOBP SORCS1 SP100 SPATA17 SPATC1 SPEF2 SPIDR SPN SPON1 SPTBN1 SRC SSTR2 STARD13 STAT4 STK10 STK17B SUCLG2 SUFU SULF2 SUPT3H SYN3 SYT6 TAAR1 TAFA5 TAGAP TARBP1 TARP TBC1D1 TBC1D14 TBC1D4 TBXAS1 TCF7 TES TFPI TG TGFBR3 THEMIS TIAM1 TICAM2 TKTL2 TLE3 TLE4 TLR9 TM6SF1 TM9SF2 TMEM170B TMEM182 TMEM200A TMPRSS11B TNIP3 TRAF1 TRAF3IP3 TRANK1 TRAT1 TRIM69 TSC22D1 TSHZ1 TSN TSPAN14 TTC34 TTC7A TTC7B TXNDC5 UBAC2 UBASH3A UNC50 UNC5D USP25 USP28 VCAM1 VPS16 VPS26C VPS53 WDR17 WDR27 WDR75 ZBTB20 ZC3H12D ZDHHC20 ZFAT ZFHX3 ZFHX4 ZFP36L1 ZMYND15 ZMYND8 ZNF267 ZNF365 ZNF618
Column: elife-94833-supp5.xlsx-Sup_file_5-gene_symbol; elife-94833-supp5.xlsx-Sup_file_5-nearest_tss_symbol

Genes (1194): AADACL3 AAK1 ABCA12 ABCB10 ABCB4 ABCC4 ABLIM1 ABR ACADM ACBD5 ACOXL ACP6 ACSL5 ACTL7B ACTRT2 ACVR2A ADAM10 ADAM12 ADAM19 ADAMTS12 ADAP1 ADAT2 ADGB ADGRA3 ADGRB3 ADGRE3 ADGRG6 ADGRV1 ADNP2 ADTRP AFAP1 AFF3 AGBL1 AGPAT3 AGPAT4 AK5 AK9 AKAP11 AKAP13 AKIRIN2 ALCAM ALDH1A2 ALG10B ALPL AMER3 AMMECR1 AMPH AMZ2 ANK3 ANKEF1 ANKFN1 ANKH ANKRD22 ANKRD33B ANKRD55 ANO4 ANP32A AP3B1 AP3M2 AP3S2 APBB1IP APLF APOF APP APPBP2 APTX ARFGEF2 ARG1 ARHGAP12 ARHGAP15 ARHGAP22 ARHGAP24 ARHGAP25 ARHGAP26 ARHGAP9 ARHGEF26 ARHGEF7 ARID5B ARL11 ARL6IP6 ARMC2 ARRB2 ARSJ ART5 ASAH1 ASAP1 ASB2 ASPRV1 ASTE1 ATF7IP2 ATP1B2 ATP2B1 ATP2C1 ATP6V0A2 ATP6V1E1 ATP9B ATXN7L1 AUH B3GNT7 B4GALT4 BACH1 BAG3 BANP BARD1 BASP1 BBX BCAS1 BCL11B BCL2 BCL2L14 BCL6 BCO2 BCR BFSP2 BIRC3 BIRC6 BLK BLTP1 BMPR1B BORA BORCS5 BPTF BRCA2 BRD1 BRD7 BRDT BRF1 BRWD1 BTG1 C12orf43 C12orf56 C12orf75 C16orf78 C17orf67 C18orf63 C1orf141 C3orf38 C3orf85 C5AR2 C9orf72 CA4 CA6 CAB39 CACNA2D1 CACNB4 CACNG1 CADPS2 CALCRL CAPZA2 CARD11 CARD16 CARHSP1 CARS2 CASP8 CBFA2T3 CBLB CCAR1 CCDC102B CCDC12 CCDC192 CCDC71L CCDC91 CCL17 CCL18 CCL5 CCN4 CCN6 CCND2 CCND3 CCNY CCR3 CCR4 CCR6 CCR9 CD101 CD2 CD22 CD226 CD247 CD36 CD37 CD38 CD4 CD48 CD53 CD6 CD79B CD82 CD83 CD84 CD86 CD8A CD8B CD96 CDC40 CDC42SE2 CDK14 CDK17 CDK6 CDK8 CDKAL1 CDKL1 CDKN2B CDYL CEACAM8 CELF2 CEMIP2 CENPC CENPL CENPM CEP43 CEP63 CEP78 CERS4 CERS6 CFAP20DC CFAP299 CFAP54 CFAP92 CGGBP1 CHD7 CHFR CHL1 CHN2 CHST10 CHST11 CHST12 CHST2 CHSY1 CIITA CLCC1 CLCN1 CLCN7 CLDN23 CLDND1 CLEC4D CLIC4 CLINT1 CLMB CLMP CMAS CMIP CMTM8 CMYA5 CNOT2 CNTNAP2 COBL COG6 COL10A1 COL15A1 COL25A1 COL6A3 COL6A5 COMMD4 COP1 CORO7 COX10 CPED1 CRBN CREB5 CREBBP CRIM1 CRLF3 CRTAM CRTC3 CSF2RB CSGALNACT1 CST7 CT55 CTBP1 CTLA4 CTSC CTSS CUBN CWC15 CX3CR1 CXCL13 CXCL17 CXCR1 CXCR4 CYBC1 CYP4F3 CYP4F8 CYRIA CYRIB CYSLTR2 CYTH4 DAAM1 DAO DAOA DAPP1 DARS1 DAZAP2 DBNL DDX10 DDX46 DDX47 DDX60 DENND3 DGLUCY DIAPH1 DIPK2A DKK3 DLG5 DMTF1 DMXL1 DNAH17 DNAH8 DNAJB6 DNAJC1 DNM2 DNM3 DNMBP DOCK10 DOK2 DPP4 DPYD DRC1 DRC8 DRGX DST DTNB DTX1 DUSP16 DYM DYNC1LI1 E2F7 EBF1 EGR1 EGR3 EHD1 EIPR1 ELP3 EML4 EML6 ENOX1 ENPEP EP400 EPAS1 EPC2 EPHA8 EQTN ERC1 ERICH1 ESM1 ETV1 EVA1A EXD1 EZH2 F2R F5 FAAH2 FABP12 FAM107B FAM111B FAM120B FAM174A FAM193A FAM241A FAM3C FANCA FANK1 FASLG FAT2 FBLN2 FBLN5 FBP1 FBRSL1 FBXO10 FBXO11 FBXO15 FCER2 FCHSD2 FCRL1 FCRL6 FERD3L FFAR2 FGD3 FHIP2A FHIT FIG4 FLNB FMR1NB FOXM1 FOXN3 FOXO1 FOXP1 FOXP3 FPR2 FRA10AC1 FRMD6 FRYL FSTL5 FTH1 FUCA2 FXYD4 FYB1 FYCO1 G3BP2 GABRB1 GABRR3 GALM GALNT7 GALNTL5 GALNTL6 GAPT GAS2L3 GAS7 GATB GBE1 GCNT1 GCNT2 GCNT4 GCNT7 GCSAM GDF10 GDI2 GFRA1 GGA2 GHITM GIMAP5 GINS3 GIT2 GLB1 GLRA1 GLT1D1 GM2A GMFG GML GMPR GMPS GNA13 GNAI1 GNAT3 GNAZ GNB4 GNG4 GNG7 GNLY GPCPD1 GPHN GPM6A GPR142 GPR34 GPR39 GPR68 GPR88 GRAMD1A GRAMD2B GRHPR GRIN2B GRIP1 GRIP2 GRM7 GSK3B GTF3A GXYLT1 GYPA GZMB GZMK H1-8 H3-5 HAAO HACE1 HDAC9 HDC HEATR4 HECA HELZ HERPUD2 HHAT HHEX HHIPL2 HIKESHI HINT1 HIP1R HIPK2 HIVEP1 HMCES HNRNPA3 HNRNPLL HPF1 HPSE2 HRH2 HS6ST1 HSD17B11 HTR7 HUNK IBA57 IBTK ICOS IDO2 IFI16 IFNG IFNGR1 IFNL1 IFRD1 IGLL5 IGSF11 IGSF21 IKBKB IKBKE IKZF1 IKZF2 IL10RA IL12RB2 IL17C IL2 IL21 IL26 IL2RB IL6ST IMMP2L INPP4A INPP4B INPP5D INTS10 IPCEF1 IPO5 IQGAP2 IQSEC1 IRF4 ITFG1 ITGAX ITGBL1 ITK ITM2A ITPR1 ITPR2 ITPRID1 ITPRID2 IVNS1ABP IYD JAK1 JAKMIP1 JAM3 JARID2 JAZF1 JMJD1C KANSL1 KAT6B KATNBL1 KBTBD7 KBTBD8 KCNJ1 KCTD15 KCTD16 KCTD18 KCTD3 KDM2B KDM7A KIAA0040 KIF1C KIF21A KIF3A KLF12 KLF3 KLHL14 KLHL2 KLHL42 KLRB1 KLRC4 KLRD1 KLRK1 KMT2C KMT2E KPNA7 KRTAP19-8 L3MBTL3 LACTB2 LAG3 LAMA2 LAMA3 LAMP5 LAPTM5 LARP1 LAT LCLAT1 LDHB LDLRAD4 LEF1 LGMN LHPP LIMK1 LMBR1 LMNTD1 LMO4 LMTK1 LNX2 LPAR3 LPCAT1 LPGAT1 LPP LRBA LRP1B LRRC32 LRRC39 LRRK2 LRRN3 LSAMP LSM3 LTF LTK LY86 LY9 LYPD6B LYPD8 LYZ MAB21L3 MAFA MAGOHB MAMDC2 MAML2 MAN1A1 MAN2A1 MAP1B MAP2 MAP3K7 MAP3K8 MAPK1 MAPKAP1 MAPKAPK2 MARCHF1 MARCHF3 MAS1 MAT2B MATK MBP MBTPS1 MCC MCF2L2 MCM3 MCM8 MCM9 MCPH1 MCTP1 MCTP2 MDH2 MDM4 MED28 MED7 MEF2C METTL13 METTL6 MEX3C MGAM MGAT4A MGAT5 MGME1 MICAL3 MKI67 MLEC MMP9 MOB3B MPPED2 MREG MRPL3 MRPS25 MRPS33 MS4A1 MSH3 MSH6 MSR1 MSRA MSRB3 MTA3 MTAP MTCL1 MTG1 MTHFD1L MTMR12 MTMR9 MTRF1 MTSS1 MUCL1 MVB12B MVD MYCBP2 MYL2 MYO18B MYO1B MYO5B MYOM1 MYOM2 NABP1 NACC2 NANP NAP1L1 NAT10 NCF4 NCK2 NCOA3 NCOR1 NDRG3 NDUFA12 NDUFB2 NEB NECAB2 NET1 NFATC1 NFATC3 NFKB1 NFKBIZ NGLY1 NHS NIBAN1 NIN NIPAL2 NKTR NLRP3 NMBR NMI NMUR1 NOD2 NOG NOTCH2 NPM2 NPTX2 NRCAM NRDE2 NRG2 NRGN NRP1 NT5E NT5M NTM NUBPL NUP160 NUP93 NUS1 NXPH2 NXPH4 NYAP2 OAT ODF1 OLFM4 OLIG3 OMD OR1L8 OR2AG2 OR6N2 OSBPL10 OSBPL8 P2RY1 P2RY8 PABIR3 PACRG PAFAH2 PALLD PALM2AKAP2 PAPOLG PAPSS1 PARD3B PARP11 PARP8 PAX5 PBLD PCED1B PCLO PCM1 PCNX1 PCSK1 PDCD6IP PDE4D PDE7B PDHX PDS5B PDZD8 PDZRN4 PEAK1 PELI2 PEX14 PFKFB2 PGLYRP1 PGRMC2 PHACTR2 PHLPP1 PHOSPHO1 PI3 PI4KA PIGN PIGX PIK3AP1 PIK3CB PIP4K2A PIP5K1B PITPNC1 PJA2 PKD2 PKIA PKIB PKIG PKN1 PLAGL1 PLAT PLCG2 PLCL1 PLCL2 PLD1 PLEKHB2 PLEKHF2 PLEKHG1 PLEKHG3 PLOD1 PLPP6 PLXNA4 PLXNC1 PMS1 POGK POLE4 POLR1E POMT1 POP4 POU2AF2 POU6F2 PPARG PPARGC1A PPM1L PPP1R16B PPP1R1C PPP1R2 PPP1R3A PPP2R5C PRAG1 PRDM16 PRDM4 PRELID2 PREP PREX1 PRF1 PRG4 PRKAG1 PRKAG2 PRKAR1B PRKCE PRKCH PRKDC PRP4K PRR18 PSKH2 PSMC1 PSMD14 PTAFR PTGDS PTGER3 PTGER4 PTK7 PTPN12 PTPN21 PTPRC PTPRD PTPRK PTPRN2 PTPRO PUM3 PUS7L QDPR QSOX1 QTMAN RAB11FIP5 RAB12 RAB36 RABGAP1L RAD23B RAD51B RAG2 RALA RALB RAP1A RAP2B RAPGEF1 RAPGEF2 RARB RASA3 RASGRP1 RBM20 RBMS1 RBMS3 RDX REEP1 REG3G RELCH RERG RFFL RFLNA RFTN1 RFX3 RGCC RGMA RGS1 RGS13 RGS3 RGSL1 RHBDD1 RHCG RHEX RHOH RHOU RIN3 RIOX2 RIPOR1 RIPOR2 RMI2 RNF150 RNF222 RORA RPAP3 RPF1 RPRM RPS6KA2 RPS6KA3 RRP1B RSBN1L RTKN2 RTTN RUFY1 RUNX1 RUNX2 S100A16 S1PR3 SAMD12 SAMD15 SAMD3 SAMSN1 SARS2 SASH1 SAXO6 SAYSD1 SCLT1 SCN1A SCN9A SDCCAG8 SEC11A SEL1L3 SELL SELP SEMA4D SERINC5 SESN3 SETD2 SETMAR SFMBT2 SFXN5 SH2D1A SH2D1B SH2D4B SH3BGRL SH3BP2 SH3BP5 SH3KBP1 SH3TC1 SHISAL2A SHLD1 SIDT2 SIN3B SKAP2 SLA2 SLC12A8 SLC14A1 SLC16A7 SLC1A2 SLC1A4 SLC24A4 SLC25A24 SLC25A37 SLC25A52 SLC30A6 SLC35D4 SLC35F2 SLC37A3 SLC38A12 SLC39A10 SLC47A1 SLC4A4 SLC71A1 SLC8A1 SLF1 SLFN12L SLIT2 SMAD7 SMCHD1 SMIM14 SMKR1 SMYD3 SNAP91 SNCAIP SND1 SNED1 SNTB2 SNTG2 SNX11 SNX16 SNX18 SNX19 SNX25 SNX29 SNX30 SNX9 SORBS1 SORBS2 SORCS2 SP100 SP140 SPAG16 SPAG17 SPAG9 SPATA13 SPATA17 SPATA31D1 SPATS2L SPECC1 SPIDR SPINK2 SPIRE2 SPN SPON1 SPRY1 SRD5A1 SRPK2 SRRT SRSF12 SRSF7 SSPN SSR3 ST18 ST3GAL1 ST3GAL5 ST6GAL1 ST6GALNAC3 ST8SIA4 STAMBPL1 STARD4 STAT1 STAT4 STIM1 STK24 STX11 STX19 STXBP2 SUCLG2 SUPT3H SV2B SYN3 SYNDIG1L SYNE2 TAAR1 TAFA5 TAGAP TANC1 TANK TARBP1 TARP TARS3 TAS2R40 TBC1D4 TBCA TBK1 TBKBP1 TBXAS1 TCF4 TEKT5 TET2 TFPI TGFA TGFBI TGFBR1 TGFBR3 TGM5 THADA THEMIS TIAM1 TIGIT TIPARP TKTL2 TLE1 TLE3 TLE4 TLK1 TLR1 TLR9 TM9SF2 TMEM116 TMEM163 TMEM164 TMEM182 TMEM185B TMEM192 TMEM200A TMEM217 TMPRSS11E TMPRSS3 TMTC2 TNFAIP3 TNFRSF8 TNIP3 TNRC6A TNRC6B TOPBP1 TOX TRAK1 TRANK1 TRAT1 TRERF1 TRIM33 TRIM39 TRIO TRPM1 TRPS1 TRPV4 TRRAP TSHZ1 TSHZ2 TSHZ3 TSN TSPAN33 TTC34 TTC39C TTC7A TTYH3 TUT7 TVP23A TXK TYR UBA3 UBAC2 UBASH3A UBL3 UBXN2B UBXN4 UFL1 UGT2A1 ULK1 ULK2 UNC50 UNC5D USP28 USP36 USP39 USP8 USPL1 UTP3 UXS1 VAPA VCAM1 VDR VENTX VGLL4 VPS16 VPS4B VPS53 VPS54 VRK3 VWA8 WDFY1 WDFY4 WDR17 WDR75 WWOX XCR1 XPO7 XPR1 YPEL3 ZAP70 ZBTB16 ZC3H12D ZC3H13 ZC3H18 ZCCHC2 ZDHHC20 ZFAND2B ZFC3H1 ZFHX4 ZHX2 ZMAT3 ZMYND8 ZNF18 ZNF276 ZNF280B ZNF326 ZNF365 ZNF385D ZNF451 ZNF496 ZNF513 ZNF518B ZNF648 ZNF668 ZNF70 ZNF704 ZNF777 ZNF787 ZNF808 ZNF831 ZNRF2
Column: elife-94833-supp10.xlsx-Sup_file_10-gene_symbol; elife-94833-supp10.xlsx-Sup_file_10-nearest_tss_symbol

Genes (660): AASDHPPT ABCA1 ABCB10 ABCB4 ABCC1 ABR ACBD5 ACOXL ACSL5 ACTL7B ACTN1 ACTRT2 ACVR2A ADAM19 ADAMTS20 ADAT2 ADGB ADGRB3 ADGRE3 ADNP2 ADTRP AFAP1 AFF3 AK5 AK9 AKAP11 ALCAM ALDH1A2 ALOX5 AMER3 AMPD3 AMPH AMZ2 ANK3 ANKEF1 ANKRD22 ANO4 ANXA5 AP3M2 APBB1IP APC APTX ARAP3 ARG1 ARHGAP15 ARHGAP22 ARHGAP24 ARHGAP25 ARHGAP26 ARHGAP9 ARHGEF7 ARID5B ARL4C ARMC2 ARSJ ART5 ASAP2 ASB2 ATOX1 ATP6V0A2 ATP6V1E2 ATP9B BANP BARD1 BCL11B BCL2L14 BCO2 BFSP2 BLK BLOC1S5 BLTP1 BMF BMP10 BMP6 BMPR1B BPGM BRD1 C12orf56 C12orf76 C1orf87 C5AR2 C7orf33 C9orf72 CA6 CAB39 CADPS2 CARD16 CAV1 CBFA2T3 CBLB CCDC102B CCDC71L CCDC80 CCDC91 CCL18 CCL5 CCM2L CCN6 CCND3 CCR3 CCR4 CCR6 CD2 CD22 CD226 CD247 CD300E CD38 CD48 CD53 CD6 CD79B CD80 CD83 CD84 CD86 CD8A CD8B CD96 CDC40 CDK14 CDKAL1 CDKL1 CDKN2B CEACAM8 CELF2 CENPC CENPL CEP43 CEP63 CERS4 CERS6 CFAP20DC CFAP299 CFAP54 CFAP57 CFAP92 CHCHD3 CHST2 CIITA CLCA1 CLCN4 CLDND1 CLEC10A CLIC4 CLMB CLXN CMAS CMKLR1 CMYA5 CNIH3 CNTNAP2 COBL COL10A1 COL15A1 COL1A2 COL6A3 COLGALT2 COX10 CPED1 CRTC3 CSF2RB CSGALNACT1 CSGALNACT2 CT55 CTLA4 CTSC CTSD CWC15 CXCL12 CXCL13 CXCR1 CXCR4 CYP1B1 CYTH4 CYTL1 DAOA DARS1 DCHS2 DCLK2 DDX60 DGLUCY DIPK2A DNAH8 DNM2 DOCK10 DOCK4 DOCK9 DOK2 DPP4 DRC8 DST DTNB DUSP16 DYNC2H1 E2F7 EBF1 EBF3 ECSCR EGR1 ELOVL1 EML4 ENG EP400 EPC2 EPHA8 EQTN ESM1 ETS1 EXOC6 F2R FAM107B FAM174A FAM20A FAM78A FANCA FANK1 FASLG FAT2 FBXO10 FBXO15 FCER2 FCHSD2 FCRL1 FCRL6 FEZ2 FGD3 FHAD1 FIG4 FLT1 FOXD1 FOXM1 FPR2 FPR3 FRMD4A FTH1 FUCA2 FYCO1 GADD45A GALNT13 GALNTL6 GAS7 GATB GCNT4 GCNT7 GCSAM GFRA1 GGA2 GHITM GIMAP5 GINS3 GLB1 GM2A GML GNAI1 GNG7 GPM6A GPR68 GPR88 GRHPR GRIN2B GRIP1 GRIP2 GRM7 GSK3B GYG1 GYPA GZMB GZMK H3-5 HACE1 HDAC9 HDC HDGFL1 HERPUD2 HHEX HHIPL2 HIKESHI HINT1 HRH1 HS6ST1 HSD17B11 HTR7 HTRA1 HTT ICOS IDO2 IFI16 IFNL1 IFRD1 IGLL5 IGSF21 IKBKB IKZF1 IKZF2 IL10 IL10RA IL17C IL2 IL26 IL2RB IL3 INO80C INPP5D IQSEC1 IRF4 ITGAX ITK IYD JADE2 JAK1 JAKMIP1 JAM3 KANSL1 KAT6B KBTBD8 KCNAB1 KDR KIAA0040 KIF3A KLF12 KLHL14 KLHL42 KLRB1 KLRD1 KRTAP19-8 L3MBTL3 LAMA3 LAMB1 LAMP5 LAPTM4A LAPTM5 LAT LDLRAD4 LHPP LILRB1 LILRB4 LMBR1 LMO4 LPAR3 LPP LRBA LRRN3 LSAMP LSG1 LY86 LYPD8 LYZL2 MAGOHB MAN1A1 MAP2 MAP3K7 MARCHF1 MARCHF3 MARCHF8 MAS1 MATK MCC MCTP2 MDH2 MED28 MED7 MEF2C MEX3C MFSD1 MGAM MGAT4A MGAT5 MICAL3 MME MMP9 MRPL22 MRPL3 MS4A1 MSH3 MSH6 MTAP MTCL1 MTG1 MTX2 MVD MYL2 MYO5B MYOM2 NABP1 NANP NAV1 NCF4 NCK2 NCKAP5 NEK10 NFATC2 NFATC3 NFE2L2 NFKB1 NHSL1 NIN NMBR NMUR1 NOG NOL4L NOP58 NOS3 NR4A3 NRBF2 NREP NRG2 NTM NTRK3 NUBPL NUDT7 NUP160 NUP93 NUS1 NXPH4 OLIG3 OR1L8 OR2AG2 OSBPL5 OSBPL8 P2RY6 P2RY8 PACRG PALM2AKAP2 PAPOLG PAPSS1 PARP8 PARVG PCDH7 PDCD1LG2 PDE10A PDE7B PDGFB PDZD2 PDZD8 PELI2 PIGN PIGX PIK3AP1 PIP5K1B PJA2 PKD2 PKIA PKIB PKIG PLAT PLCG2 PLCL1 PLD1 PLPP3 PLPP6 PLXNA4 PLXNC1 PLXND1 PMS1 POLE4 POU6F2 PPARGC1A PPP1R16B PPP1R1C PPP1R3A PPP2R5C PRDM16 PRDM4 PRELID2 PREP PRF1 PRG4 PRKAG1 PRKAG2 PRKCE PRKCH PRKDC PRR18 PRRG3 PSAP PTAFR PTGER3 PTPN1 PTPRC PTPRD PTPRK PTPRN2 PUM3 PUS7L RAB37 RAG2 RALA RAP1A RAPGEF1 RARB RASGRP1 RASSF10 RBM17 RBM47 RBMS3 REG3G RELCH RELT RFTN1 RGCC RGMA RGMB RGS1 RGS3 RHBDF2 RHOBTB1 RHOH RHOQ RIPOR1 RIPOR2 RNF150 ROBO4 RPRM RUFY1 RUVBL1 S1PR1 SAMD12 SAMD3 SAMSN1 SARS2 SCN9A SCRG1 SDCCAG8 SELL SERPINE1 SETD2 SFMBT2 SFTA2 SFXN5 SH2D1A SH3BP2 SIGLEC1 SIM1 SIPA1 SLAMF6 SLC16A7 SLC1A2 SLC24A4 SLC25A24 SLC29A3 SLC35D4 SLC39A10 SLC43A3 SLC47A1 SLC71A1 SLC8A1 SLCO2B1 SLF1 SLFN12L SNCAIP SNTG2 SNX29 SORCS1 SP100 SP140 SPAG16 SPATA17 SPATC1 SPATS2L SPECC1 SPIRE2 SPN SPON1 SRC SSTR2 ST6GAL1 ST6GALNAC3 ST8SIA4 STARD13 STAT3 STAT4 STK10 STX19 SUCLG2 SUFU SULF2 SUPT3H SYN3 TAAR1 TAFA5 TAGAP TARP TARS3 TBC1D1 TBC1D14 TBCA TBXAS1 TES TET2 TFPI TG TGFBR1 TGFBR3 THADA TIAM1 TICAM2 TIGIT TKTL2 TLE1 TLE3 TLE4 TLR9 TM6SF1 TM9SF2 TMEM116 TMEM135 TMEM170B TMEM182 TMEM200A TNIP3 TOX TRAK1 TRANK1 TRAT1 TRIM69 TRPS1 TSHZ1 TSN TSPAN14 TTC34 TTC7A TTC7B TVP23A UBA3 UBAC2 UBASH3A UBXN2B UBXN4 UFL1 UGT2A1 UNC50 UNC5D USP28 USP36 VCAM1 VPS16 VPS53 WDFY1 WDFY4 WDR17 WDR75 WWOX WWTR1 ZC3H12D ZC3H18 ZDHHC20 ZFHX3 ZFHX4 ZFP36L1 ZMAT3 ZMYND15 ZMYND8 ZNF365 ZNF496 ZNF513 ZNF518B ZNF618 ZNF668 ZNF777
Column: elife-94833-supp11.xlsx-Sup_file_11-gene_symbol; elife-94833-supp11.xlsx-Sup_file_11-nearest_tss_symbol

Paper: PMC11464006
